Source: Rummagene, which extracts columns of genes from supplementary tables. Genes are given as human symbols even where the study used another organism, and not in the table's order.

Genes (31): TET2, DCSTAMP, RUNX1T1, PKHD1L1, RIMS2, PABPC1, KRTAP5-5, CFAP74, MUC2, SEMA5A, GML, RAD21, RSPO2, UBR5, ANGPT1, MAFA, FBXO31, NPNT, MUC6, CREBBP, CSMD3, WWP1, PAG1, SNX31, DCAF4L2, BRSK1, SLC7A13, CPQ, NBN, HEY1, COX6C
Column: srep33918.nxml--Gene
Caption: diploid-to-central tumour, central-to-EPE, EPE-to-lymph node metastasis, and central/EPE-to-bony metastasis (see Methods, Fig. 3, and **Table 2**)  Genes within the top 10 regions for differential gain/loss copy number aberrationLymph nodeFBXO31MUC2MUC6KRTAP5-5CFAP74CREBBPGMLMAFATET2NPNTBRSK1RAD21SEMA5AANGPT1RUNX1T1COX6CNBNRIMS2CPQWWP1HEY1PABPC1UBR5PAG1DCSTAMPPKHD1L1CSMD3DCAF4L2SLC7A13SNX31RSPO2

Paper: PMC5031992
